Source: Rummagene, which extracts columns of genes from supplementary tables. Genes are given as human symbols even where the study used another organism, and not in the table's order.

Genes (1021): GIMAP7, SSH2, TMEM135, TECPR1, BAALC, EGF, SELENON, TM7SF3, GASK1B, PLXDC2, ITPKB, HOXB7, SERPING1, GFOD2, ACSM3, HERC2, DIPK2B, RBPMS, EOGT, DLGAP4, ARPC5L, PDE4D, DST, FKBP1A, FGFR1, HDAC7, ICA1, AKAP13, ABI2, ATP8B1, MBNL2, CTNNB1, GNA14, BACE2, ZNF83, COLEC12, STAU2, RAB6A, SOX18, PTPRG, ZNF431, PMEPA1, CBLB, DEPP1, CLOCK, APLF, PRRC2C, RGL1, B3GNT2, HIF3A, KCNK17, TM4SF18, SEC14L1, ADAMTS9, TCF7L2, CLSTN3, ARHGAP5, DIAPH2, PHACTR1, RBFOX2, ANXA2, SHC2, EFNB2, TDRD10, NLK, ENG, BCAR3, PHKB, PTCHD4, MAP4K5, TIMP3, PDE4B, SEMA6A, ROBO1, FLT1, PRRC2B, NRG1, GBP4, DGKE, ITPR3, ECE1, ETS1, KALRN, NOVA2, SKIC3, UPF3A, ZC3H12C, BAZ2B, LPP, DYNC1I2, MGST2, ITM2C, POFUT4, ACVRL1, N4BP3, VAV3, NPR3, FAM13C, RDX, ROCK2, CXCR4, FBXO21, ELK3, PRDM16, ZNF518A, YBX3, RNF220, SLC22A23, SHE, TANK, PPM1F, FRMD4B, DEPTOR, TGFBR2, FGD6, DENND5B, DUSP6, MTR, ZNF91, DAB2IP, EXOC6B, GARRE1, MAGI3, DEAF1, NOVA1, PRKCH, HSPB1, KTN1, ERG, MIB1, NFIB, ZFAND3, GJA4, SPTAN1, RSRP1, CD93, PALM, ARHGAP26, ENPP2, HIVEP2, EPB41L4A, AP2S1, APLP2, RGS3, DGKH, CASP10, ZNF467, IQCJ-SCHIP1, RHOC, COL4A2, RERE, JUP, CROT, MAP2K1, RP1, NHERF2, KITLG, LPL, NKTR, ELMO1, SPTLC2, CLASP1, SLC35G2, ZNF423, SLC25A13, LIMCH1, TIPE1, RIMS2, CEP290, DAB2, ELAPOR2, ZNF503, RASAL2, SASH1, RAP1GDS1, ABHD17A, PTPN4, OAZ2, PLEKHA1, NPAS3, BIRC6, ZFPM2, PLCB4, RIMKLB, CCM2L, PDGFB, FAT4, EXOC5, XPR1, ITGA9, SMS, RSU1, SHROOM2, CD40, PRR5L, DCBLD1, OSBPL10, PLK2, HERC1, CAV2, LAMC1, AKT3, NINL, LRP6, SNCAIP, TMOD3, RESF1, MAP4, PCDH10, IPO11, CCDC50, BIN1, SH3PXD2A, DRAM1, MCC, CD47, BRINP1, MAML3, MTSS1, HACE1, PAM, KIF1B, EPAS1, GPHN, TMEM255B, RBMS1, TPST2, TCEAL9, BICD1, ZNF124, ICAM2, PLA2G4C, SLC25A29, SNCG, IGFBP3, PDZD2, SPRED1, JAG2, ARHGAP12, MARCKSL1, FOXO1, S1PR1, NRN1, TOX2, SBF2, CDC50A, CHN1, MYO5C, ATP6V0A1, RAPH1, REEP3, YJU2B, SANBR, XKR4, LRMDA, VASH1, PDLIM5, CPNE5, IGF2R, RHOJ, PLVAP, GIMAP1, RFX3, MARCHF3, UBTD1, FN1, RAMP2, KANK3, GLIS3, CD34, CRBN, TCF12, KIFAP3, WWTR1, TEAD1, MVB12A, GSK3B, RAP1B, HES4, TMEM65, OPHN1, LY6H, PDGFD, RAI14, ASAP2, PEAK1, SNRK, VEGFC, EGLN3, LRCH1, ASH2L, RABGAP1, DYNLT5, MCUB, STC1, LRIG3, ATRX, CHST1, CFLAR, NOTCH1, ZNF521, ERBIN, GOLGA4, F2R, MAN1C1, ECSCR, MTMR12, SSH1, NFAT5, NBEA, PDLIM1, DHX32, ADAM10, TRIM44, TAMALIN, PRKD2, LIN28B, CD99, FGD5, TACC1, SLC44A1, TMEM44, USHBP1, PPFIBP1, STIM2, DYNC2I1, SH3D19, CREG2, TNFRSF1B, STX6, FMNL2, CALM1, ADGRF5, SETX, STMN1, TMEM123, ARHGAP23, TCIM, LDB2, DYNC1H1, ZBTB46, HYAL2, ZNF638, PTBP2, CTPS2, KLHL3, RGMB, FAM219A, TPTEP2-CSNK1E, ATP8A1, DOCK9, MTUS1, NRG3, ZDHHC21, STK3, MACF1, IGF2, PPP1R13B, CDC27, SOX7, PKIG, MAGI1, HIPK2, NOTCH4, CCNYL1, SPATS2, CCDC88C, TNFSF10, CORO1C, SYTL4, SCARB2, FUT9, FLT4, SSBP2, CAMTA1, ARHGAP29, LMO2, AGRN, PCDH12, RABEP1, KLHL4, FAM107B, ABCD4, TDRP, WSCD1, CAMSAP2, CCDC85A, CCSER1, MAP3K11, PIBF1, FCHSD2, EPHB4, AP2A2, GAS2L3, ATF6, NFE2L1, SESTD1, ANO10, EPB41L2, FBLIM1, LIFR, TBCD, MYO6, PRKN, NKAIN2, FZD4, CD2AP, SENP7, MPRIP, LXN, RCAN2, ITGA2, CD9, NRP1, ERC2, SERPINB6, SCN9A, RBM6, TMSB10, FAM184A, RNF145, MAST4, SIPA1L2, PLXND1, CPNE8, CAV1, ITGB1, MRTFB, GALNT7, CDC42EP3, ELK4, EFNA1, CALD1, HLA-E, ADCY4, SCAPER, EBF4, PCSK2, RASGRP3, SEPTIN2, JAM3, ZSWIM6, KIT, BST2, ARHGEF12, TANC1, MYO1E, WSB1, PTPN14, CPXM2, SACS, DSP, PRELID2, DISC1, ACER2, DENND4C, AFDN, ADAM19, CRIM1, PDCD6IP, RNF19A, CACHD1, CRYBG3, ADM, FZD6, PALM2AKAP2, KNOP1, ITPRID2, EHD4, HMCN2, HHEX, BRI3, CARD10, PROCR, GPC5, RASSF8, ME3, EVA1C, ZFYVE16, LYPD6B, ARHGEF15, HEY2, PLAGL1, APPBP2, SYNJ2, PRTG, CDK17, CD109, TNFAIP1, RFK, FOCAD, CHST15, MYDGF, TSPAN9, CD81, CLEC14A, CDC42BPB, KDR, LRRC32, UTY, BTBD3, APP, DCHS1, LUZP1, NOX4, HIBCH, EMCN, SCAMP5, UNC5B, CCDC85C, PKP4, ATP11A, ATP11C, ST6GAL1, CARD8, PTPRB, NOS3, CTTNBP2NL, PDE8A, SLC25A24, ZNF532, NLGN4Y, NUDT14, PCCA, PSD3, ZNF366, BTBD10, TP53I11, THSD1, GRAMD1A, BCAM, ZEB1, SLC45A4, NUDT4, NLRP1, AGAP1, CDC42EP5, RALGAPA1, DNAJC10, LAPTM4B, TMC7, SLC12A2, TACR1, TSPAN7, SMURF2, SPNS2, RALB, TMEM132A, OPTN, CLDN5, KIAA1671, IGDCC3, PLPP3, SAMD12, GRB10, TTC17, ANGPTL4, SUN1, PCDH1, HS3ST3A1, SMAD1, SCMH1, CDH5, FOXP2, SLC46A3, GMDS, FAM89A, IGFBP2, NRARP, GAB1, TGFBR3, MTRF1L, PALMD, GFOD1, MRI1, TMEM163, CEMIP2, CAVIN1, RAPGEF2, PPP1R9A, NID1, SLC39A10, KDM5B, PUS7, DIPK1B, STX3, KLHL23, MEIS1, WWOX, ITGA5, MEIS2, CHSY3, IFITM3, PRXL2A, TCF4, PARP14, AUTS2, COL4A1, MAP3K3, MYCT1, BMPR2, SFMBT2, PCMTD1, TBC1D9, EIF4G3, DLG2, TTC13, BCL6B, INPP5D, CTTN, KIF5B, USP25, TSPAN4, PEA15, NEDD4, LPAR6, SHANK3, SHC1, UBXN4, TJP1, NTNG1, FOLH1, NPAS2, DYSF, FBXL7, EVA1A, FHIT, SPG7, PECAM1, MYEF2, CRACD, ITFG1, HDAC4, SERPINH1, PKN2, B4GALT6, RIN2, PCNX2, GLS, TSPAN14, TSC22D1, BEND7, BTNL9, GABRB2, PRKG1, MECOM, CDH10, FEZ2, NAV1, HDGFL3, FAM124B, NNAT, AFAP1L1, LEPR, SH3BP5, PTPN12, CASK, CHRM3, NR5A2, SOX17, TMEM181, GIT1, TAOK2, CLEC16A, KCNN3, HMGA2, GJA5, GPRIN3, ADGRL4, VOPP1, CGNL1, CREM, CEP112, ST6GALNAC3, ZNF33A, QKI, SHROOM4, TRIP12, EEA1, CCDC85B, VWF, ZNF608, FSCN1, IGF2BP2, RASIP1, MARK4, SEMA6B, SAMD5, JPH1, FRYL, TNFRSF10D, SLC4A4, NPDC1, MMD, PLCL1, FNDC3A, SCARF1, MCCC2, REPS2, IL32, CEP68, ARHGAP28, RANBP17, SEC24B, HOXB3, PCSK6, AAK1, AGFG2, TULP4, MMRN2, SERINC5, CYSTM1, LAP3, RBMS2, FAM43A, MBD5, GIMAP4, ARHGAP31, RORA, SPPL3, SGIP1, TNRC6A, INSR, TNPO1, UNC13B, MAP4K4, JCAD, OSMR, CHD7, EGFL7, TIAM1, LAMA4, ERC1, DOCK1, MARCKS, FNBP1L, CARTPT, TM4SF1, SOX4, EVL, PRKCE, ARL15, MEF2C, PXN, DCLK2, PROS1, SPINK5, EFCAB14, MPPED2, PODXL, DOCK4, RICTOR, RNASE1, ASXL1, ALPK3, TRIO, CD46, MAGED2, FYN, ESAM, BBS9, ANKRD26, PIK3C2B, TEK, KIF13B, BRD10, APBB2, TSPAN2, ZNF292, ARGLU1, TNRC6B, KIAA1217, AFF1, RGS6, KAT2B, ARRB1, SSTR1, USP31, ZDHHC14, CORO2B, GNAI2, ADAM15, CALCRL, FMNL3, NBDY, ZNF75D, WDFY3, LIMK2, IL33, TFPI, PTTG1IP, CDR2, CEACAM1, STAB1, HS3ST4, MYO10, TNKS, ITPR2, NREP, FAM167B, USP9Y, FCHO2, NHSL1, PRKD3, PRCP, HEY1, UACA, WNK1, DYNC1LI2, RPS6KA2, SCN3B, HOXB5, FAR2, SEL1L3, ZNF33B, FILIP1, RNF144A, AP1S2, CASP6, SECISBP2L, RGS12, CCNY, TANC2, IGFBP4, PTPRE, SPTBN1, GCNT2, TMEM38B, TLK1, SNX9, HOXB8, TIE1, RASSF3, ZBTB20, RUFY3, RAPGEF1, RAPGEF5, SETBP1, NLGN4X, IFI16, FER, ITSN2, MTHFD2L, CPLANE1, UTRN, SOX6, SPRY1, ACTN4, NBPF15, MYCBP2, CAST, FLNB, PREX1, ABLIM1, FBXL2, SELENOW, MCAM, TTC29, PTK2, GRK5, HYCC1, TBC1D4, TCF7L1, PRSS23, FOXJ3, RB1, DOCK6, CECR2, BMPER, TTC28, NRP2, COL25A1, TNIP1, WASF2, DLL4, PHF14, KLHL5, ARRDC3, NALF1, FAM241A, SLC16A1, LDLRAD3, CLVS1, NKAIN3, PALD1, SMTN, KLF12, S100A16, HOMER3, EMP1, PLSCR4, SRPK2, MPZL1, VGLL4, CDHR3, EDIL3, FBXL17, BLCAP, PPP2R2A, GIT2, TMEM205, IL1RAPL1, GRN, LIMA1, SPATS2L, HERC4, PPP1R16B, YES1, RALA, LGR4, ROBO4, DAPK3, HMCN1, SENP6, MAP4K3, LIMS1, MMRN1, NEK3, RGL2, ARHGEF3, TMCC1, BEX3, SMARCA1, ARHGEF7, RASA1, PLEC, STARD13, SOX13, CDC37, WASF1, TGM2, MACROD2, MAP4K2, DDX17, MYH10, CTNNA1, SH2D3C, NECTIN2, KLHL24, PLSCR1, KCNMB4, GIMAP8, PHACTR2, DNAAF9, PLAAT3, APOLD1, GALNT18, HSPG2, PLEKHG1, NF1, TSPAN18, JAK1, ABL2, SORBS1, TTLL5, SRGAP1, LAMB2, THSD7A, FSTL1, STRN, TARBP1, SULT1C4, EPN2, ADGRL2, CPNE2, NECTIN3, VAMP5, ZMYM2, CYB5R3, ABCG1, CSGALNACT1, NTHL1, SPRY3, MDK, PXDN, MPDZ, ABCA1, EXOC4, CTDSPL, YEATS2, CDK19, MET, SLFN5, PPP2CB, AMD1, PITPNC1, FAM171B, MIPOL1, NCKAP1, CRIP2, F11R, SCHIP1, CLEC1A, BPTF, CYYR1, FLI1, MAGI2, GDPD5, PREX2, RFTN2, CDC42BPA, PRND, AGPAT5, FCGRT, MN1, VPS13C, CPQ, ARPC1A, JMJD1C, UXS1, SOX11, DTNBP1, SHISA5, GNG11, CPEB2, PTPRM, GJA1, RIPOR1, SOX5, EXOC6, MANSC1
Column: 41592_2024_2172_MOESM3_ESM.xlsx-pre_HE-genes

Genes (1024): POLR3D, IKBIP, MSRB2, SASH1, GNAI1, IGDCC4, CBLB, DIO3, BOD1, PCOLCE, TBX2, RPS5, COL5A1, MLLT11, RPL23A, ANO6, LY6E, DSP, SMC5, AKT3, DST, ROR1, RPL27, ACVR2A, RBP1, ESD, RPSA, NDN, APOE, PTK2, NID1, COL18A1, MYO1B, SEPTIN7, YIPF5, COL11A1, COXFA4L2, CAPN2, CIBAR1, KRT18, TRPS1, CRTAP, HTRA3, UNC5C, PTK7, RARB, SDC2, COL15A1, VASN, HES4, DYNC2H1, RYR2, RPS23, TTC28, ECM1, LINGO2, FLRT2, CSRNP3, PITPNB, UGDH, HNRNPDL, TRPC1, EXOC6B, ATXN10, MYO6, SET, UST, SEPTIN10, ANTXR1, PBX3, EFEMP2, RPL21, EPB41L2, RPS11, TSPAN6, NAV1, AUTS2, BNC2, RPS6, ITGAV, BMPR2, GJC1, ZNF503, RHOC, BMP2, DACT1, COL4A1, SEC61B, PITX2, PPA1, HSP90B1, CHD9, AP2S1, EGFLAM, VIM, DOCK7, BEX3, SOBP, SETD5, NBEA, TMEM263, CIB2, COPB2, THY1, RPS16, DYNLT1, NUCLEOLIN, SAMD4A, RPS15, NOTCH2, MRPS26, CCDC68, METRN, STRA6, PAPPA, EID1, MRTFB, RPS2, TULP3, PPM1L, IGSF1, SVEP1, TRPC4, PGM5, SYNGR1, PARD3B, ALDH1L2, MTHFD1L, TSHZ2, COPZ2, GNB4, EIF3F, ZNF462, SSR3, ZEB2, FRZB, UACA, FILIP1L, CDH11, DYNLL1, LAMA2, TIMM13, DIXDC1, ARL1, PYGO1, RAI14, ARMC9, HAS2, TGFBI, COL16A1, PRTG, MGST3, EHD2, PPFIBP1, SNAI2, PRKD1, TMEM141, HEYL, HDLBP, AHI1, ADAMTS9, SSR2, FLT1, MATN2, LMCD1, MICU3, SELENOP, PCDH9, RPS14, ENOX1, SCARF2, RCN2, DGKH, S100A13, MMP16, DDR2, VCL, RPS19, UCHL1, LAYN, TSC22D1, CEP126, CDC42BPA, PRR16, RPL13, AOPEP, ADAMTS2, KDELR1, CCDC3, LZTS1, FBLN1, EBF1, ST6GALNAC3, SEC23A, PRMT1, TCF7L1, CACNA2D1, CD276, P4HA1, FKBP5, BCL7C, LIX1, STARD13, DOCK1, PROM1, CNTN4, PYCR1, TUBB, POMP, BMPR1B, MFAP4, MYL9, CYSLTR2, LARGE1, GUCY1A1, SGCB, VGLL4, TMED10, MAGI2, ADAMTS1, HNRNPR, ARHGAP42, GSTA4, SUB1, PARM1, MARCKS, QPRT, ERH, TUSC3, ID1, SLC8A1, MYL6B, RAC3, CFDP1, FREM1, PLAC9, PLS3, LUM, CEP112, SMARCA1, PDGFRB, ARCN1, NEO1, NBEAL1, ANK3, GLI3, DKK2, IGFBP3, STK39, CRMP1, SHROOM3, JUN, FARP1, SERPINF1, COL27A1, HSPB1, CTSL, YWHAQ, MFAP2, BMP4, HES1, HIF3A, TENM4, CDC42EP5, CCNB1IP1, PPDPF, KCNN2, EDNRA, HMGN1, PTPN13, MYH10, GUCY1B1, EEF1A1, TAGLN, NAV3, PDZRN3, ATRNL1, IFT22, DMD, RYK, PSMB5, NUCKS1, ACTA2, COPS8, RTL8A, PDGFRA, TCEAL8, RPL15, SERBP1, ZCCHC24, LARS1, AHNAK, DAAM2, RAB13, LAMB1, NR2F1, CLMP, CHRM2, REXO2, TSPAN5, LSAMP, CNTN5, CYGB, PLAGL1, RBFOX2, GATA4, RPS4X, RPL32, PSD3, CCN2, FAM13A, COL1A1, ARMCX3, ANK2, CHPF, MRC2, ADGRL3, PDIA6, CLMN, ZC3H12B, SPCS2, MAGED2, BGN, HAND2, GCSH, SERPINE2, HPSE2, RNF180, TPM2, TPST1, CDK14, KLF12, CCN1, COL6A2, IL6ST, TLE1, RPL37A, CCDC102B, ARID5B, LOXL2, CPXM1, FKBP7, NUTF2, DZIP1, CD81, PHPT1, EDF1, IRS1, ZFHX3, RPL4, CBX1, LHFPL6, TNFRSF21, GUCY1A2, DCLK2, TFPI, ADAMTS12, NPW, SSR4, NCKAP1, ROBO2, RPL3, TCEAL9, FEZ1, KLHL29, ACBD3, UBE2E3, MAP9, PALLD, PRICKLE2, PHLDB2, EDIL3, SESN3, CD248, PHB1, COPRS, HACD3, EEF1B2, TMEM132C, SLC25A3, PDCD5, NECTIN3, NRP2, PEG10, MORC4, CREB5, AEBP1, SEMA3A, ATP1B1, PPFIBP2, NPM1, GOLM1, STMN2, ECE1, DPP10, TBC1D16, MFGE8, OAF, EEF2, PDLIM5, PRDX6, DCN, HSP90AB1, CDK4, RPL18, NSA2, RBPMS, P3H1, PRRX1, PDLIM3, PPIC, TPM4, RPS3, CMSS1, RPL28, COL21A1, CNTFR, PALM2AKAP2, IGFBP7, ALDH7A1, ADAMTS20, PXDN, RAC1, RPS7, KHDRBS3, DSG2, TCF21, AXL, HTRA1, FOXS1, FLRT3, MXRA8, CTNNA1, ZNF618, FRMD4A, PHYHD1, RPL10A, BMP5, HDGFL3, SOX6, PTGR1, RPS24, RERE, YIF1A, CAST, PDPN, EPHA7, PRRX2, RTRAF, FSTL1, ISYNA1, ITPRIPL2, MGP, PRDX4, MMP23B, BSG, DACT3, MYO9A, ROCK2, SIK2, CLEC11A, ASPH, NDUFS5, LRP1B, CDC42BPB, FAM110B, ARHGAP5, ALKBH7, MCRIP1, CADM1, KIRREL1, FN1, MDK, GPC1, COL3A1, NXN, RND3, RPL7A, EEF1D, KRT8, PPIB, RABAC1, LRRC4C, COL6A6, ARHGAP32, RPL29, SPIN1, COL4A2, CRISPLD2, TCF7L2, TMEM108, PCDH17, GFPT1, SH3RF1, TET1, KDELR3, RHOU, CDC42EP1, P3H4, NAV2, TPM1, WLS, PAMR1, DLG1, CASK, MARCKSL1, RCN1, RHOBTB1, RHOBTB3, RPS6KC1, RPL12, PLCE1, HSPB6, ADAM12, VCAN, RPL22, FGFR2, ENPP1, PEG3, CACHD1, NDUFA11, PIEZO2, JAKMIP2, TBX3, CSPG4, ROR2, TNPO1, ASNS, RFTN2, RORA, FBXO17, TDO2, RACK1, PCCA, PRKG1, DENND2B, NME4, PDE1A, AP3M2, MPDZ, ZNF428, LOXL1, DENND2A, ETV1, HNRNPA1, SPTBN1, PLPP4, DNAJC1, SYT1, KALRN, PITX1, MORF4L2, COL6A1, NFIA, PTN, CCDC80, SELENOM, EPHA6, DCBLD2, PHLDB1, CCND1, SLC37A3, TMED9, FGFR1, SAMD5, MDFI, CXCL14, LOX, MAGEH1, NRG3, C11orf58, ATP5MC2, KCNT2, LMAN1, EIF4EBP1, TSHZ3, EGFR, MT2A, CPNE8, ZNF322, PRICKLE1, PDE10A, CDH2, UGCG, SEZ6L2, LARP6, RPS3A, ADGRA2, SPON2, RARRES2, RPS25, PLCB1, PRDM6, GARS1, MID1, ARHGAP44, HSBP1, IGFBP5, RRAS, DDAH1, RPL30, KCNE4, TLN2, PBX1, CHSY3, FAT1, LEF1, PTCH1, NT5DC2, DISP1, CPED1, ZFYVE9, BTF3, RSPO3, SMO, RPS4Y1, CSRP2, ADAM23, ANXA2, UBA2, SELENOW, MYO10, RNF217, PARVA, CAMK2D, CALM2, GRIA4, GNG12, ANXA5, COL6A3, SEMA6D, ZNF532, GPC3, EMILIN1, SVIL, CNN3, ARHGAP6, RPL27A, MSX1, SORBS3, SEMA5A, TIMP1, PTMS, IFT43, YAP1, IGF2BP2, ADGRL2, PARK7, PKIA, ANGPT1, EVA1B, TMSB15A, LRFN5, RPLP0, PTPRG, RALGPS2, ATXN7L3B, ZC2HC1A, ZFP36L1, ENDOD1, PLEKHA5, RPL26, UGGT2, FKBP10, HECTD2, PGAP1, SULF1, ROBO1, NT5C3B, PLA2G5, SLIT2, SERPINE1, TFG, CAMSAP2, GADD45GIP1, PRKCE, PGRMC1, REN, RNF150, GLT8D2, FBXL7, PGM3, SOX4, TOMM20, RPS9, KIF26B, HS3ST3B1, TRMT11, TEAD2, MMP2, GULP1, NR2F2, RANBP17, FBXL2, C11orf96, SEPTIN11, MAP1B, EPB41L5, PTH1R, ITGA8, HUNK, RNF7, PKNOX2, RABL6, RPL8, MTCH1, KCTD12, GABBR1, ZFHX4, EGFL6, TCEAL4, AMOTL1, PFN2, FBN2, IGF2, GHR, HMCN1, ARHGAP24, LAMC3, RRBP1, TUBB6, CD99, TGFB1I1, KAZN, MSRB3, TEAD1, IARS1, PDE7B, TMEM45A, S1PR3, LGALS3BP, TJP1, KCND2, MLF1, CFL2, SEC31A, IL1RAPL1, PLAT, BBS9, ENAH, CALU, FAM229B, RNF152, OSTC, LAPTM4A, PLTP, PPP1R14A, ABI2, RBMS1, HNMT, FKBP14, ELOVL2, BCAT1, ADGRB3, KRT10, GOLIM4, GRIA3, EHBP1, GPC6, FRMD6, MLLT3, COL1A2, TRIM44, DLK1, ECI2, RPS13, CC2D2A, ZFPM2, CERS6, POSTN, PEBP1, CALD1, TCEAL7, SLC2A13, SOX5, JAG1, NACA, NICOL1, PSAT1, KIF21A, CRABP2, FABP5, PDE3A, LRP1, CCT2, EPS8, PCDH7, SCRG1, P4HA2, NCS1, ARHGEF17, RPL6, DAD1, SARS1, B3GALT1, CIRBP, OLFML3, COL4A6, RERG, RPL35A, RAB23, ID3, NLGN1, HDAC2, ANO1, PKIB, TWIST1, EBPL, YBX3, SDK2, TBX20, PID1, AFAP1L2, COL5A2, BOC, C12orf57, S100A10, SEC24D, GPM6B, IER5L, KCNK1, ASCC3, RBMS3, RPS8, MACROH2A2, ADGRG6, CXXC5, ARHGAP28, CACNA1C, RPL23, ESRRG, MAP3K20, MAPK10, CALR, KLHDC8B, NREP, APP, RPL7, TENM3, KDELR2, LURAP1L, SCARB2, IGDCC3, NCALD, PARD3, TANC1, PPP1R14B, ARL3, DIP2C, PRLR, CYB5A, MBD5, RTL8C, OLFM2, TTC3, EFNA5, GPBAR1, PTPRD, FAM114A1, CAMK2N1, IFITM3, NGFR, NDUFAF2, PPP1R12B, COLEC11, ITGB1, DSTN, MEIS3, RPL14, CCDC183, TNS1, SPARC, SLIT3, C1orf122, SMAD9, ERLEC1, ARHGEF40, PTPRK, ADAMTSL1, KCNS3, NLGN4Y, FHL1, NTM, ITM2C, TGFB2, SDK1, CDK6, CDKN1C, CDIN1, TCAF1, RPL24, SEPTIN2, MAGED1, PCDH18, BAMBI, RPS20, GATA6, SPATS2L, LBH, HDDC2, SERPINH1, STRAP, FERMT2, ITGA1, RPL18A, TNC, NAALADL2, RPS15A, LIMA1, SLC39A7, SPON1, PTPRS, MLEC, RWDD1, FBLN2, RAN, CTTN, NID2, NHSL2, FBLIM1, GRIP1, HSPD1, ST13, RPL11, FBN1, ADGRA3, ZNF423, EXT1, SLC25A6, SCD5, ARF4, MPZL1, COL14A1, RASSF8, COL4A5, PPP2R3A, GTF2IRD1, MEIS2, RPS18, NES, CDH13, ID4, RPS12, IMPDH2, SEMA5B, MME, NTRK2, GRIK2, RPL19, LINGO1, SLC22A3, RALYL, IFT81, TNKS, KCNIP4, MAML2, PSMD8, EIF3E, ERI3, RUNX1T1, HMGA2, SRM, NHS, SKP1, SUMO2, NME1, LRRTM4, DOK6, PHGDH, GPX8, PDLIM2, SRPX, COLEC10, PLOD2, NCAM1, MAP4, NAP1L1, GEM, EML1, SEPTIN9, LTBP4, TUBA1A, CAVIN3, OSBPL10, BASP1, SFRP1, TMEM98, RPL5, FKBP11, MIPOL1, C1orf21, WASL, GYPC, CTHRC1, GFPT2, NDUFA12, SNAP25, SMAD3, MEST, RPL13A, BICC1, EMP2, COL5A3, PDIA5, GPR173, TNS3, RAB34, RPL10, DSEL, SGCE, NBDY, RPS27A, NOTCH3, SAT2, ARHGEF11, EPHA3, RPL9, CREB3L1, CCDC28B, ASXL3, MYOF, CST3, DLC1, SH3PXD2A
Column: 41592_2024_2172_MOESM3_ESM.xlsx-mesenchymal-genes

Genes (1019): TUFT1, TLCD4, DAAM1, LRRN1, TANC2, SLK, EPHA4, TIAM2, HS6ST2, CRIM1, SLC2A3, PTPN14, TEAD3, SLN, FAM169A, MCCC1, ATP2B1, CAST, SKP2, USP53, BACH2, IQANK1, DOCK3, CDH3, ID4, CPVL, ZC3H12C, TBX3, PGRMC1, CLDN7, AGR3, FBLN1, MXRA8, DHRS2, MBNL3, ID2, TJP1, LRRC1, CCDC6, TMEM40, SLC38A1, HCFC1R1, MET, FEZ2, HSPA2, RPL23, PDLIM4, TNFRSF19, SMAD5, LECT2, SCUBE3, CMTM8, DSTN, AXL, TMEM178A, FBN2, NIPAL1, CD46, KRT19, KIFC3, ADAMTSL4, EFNA5, MEST, MBD2, ACBD6, RANBP17, ZNF83, RBPMS, TCF4, ASTN2, ADGRG1, PLEKHG4B, EXPH5, PARD3B, SYDE2, SERINC5, SH3RF1, C1GALT1, SPSB4, KCNH7, FNBP1L, RARB, PRSS22, NAV2, IMMP2L, SPTLC3, CRISPLD1, PDLIM1, CTSL, ELF3, ITM2C, RPS27, ANKRD6, UBE2E2, ROR1, GOLGA4, OBSCN, CTTN, AIG1, CFAP68, NPPB, ARHGAP29, UXS1, IGFBP7, RARRES2, SPATS2L, GLIS3, ANO6, FERMT1, AQP1, LMO7, TSHZ2, BEX2, CTNNA3, SINHCAF, MPDZ, TUT4, EYA2, CDC50A, FGFR3, NCALD, PXN, SPG7, NR2F6, SH3BGRL2, CNTN1, LAYN, APLP2, SMARCA1, SEMA5A, NCKAP1, SPNS2, TRIML2, DSP, ROR2, GUCY1A1, SLC4A4, GRIP1, C1orf198, SH3D19, RAB3IP, CRACD, SLC9D1, DAPK1, MBNL2, PPL, COMMD1, CDC40, BCAS4, RASAL2, RPL12, TP63, ZNRF2, GALNT3, IGDCC3, SLC38A2, PNISR, PERP, CCBE1, GRIA4, TENM4, SPOPL, NECTIN2, ITGB5, COXFA4L3, MYO3A, PBX1, SYNPO2, STT3B, TLE1, SCOC, GALNT6, TPD52L1, UBL3, KLF5, LY6E, PIK3C2G, CHRM2, TNFRSF12A, FN1, IKZF2, LRRTM4, CTSV, SLC1A3, SPINT2, GRB7, PRDX6, MUC15, MARK1, HIC2, DMKN, EPB41L3, PDE7A, EIF4A2, ARHGAP10, IGF2BP2, HSPB8, CLIP1, ISL1, TPM1, AP1S1, WIPF3, COL5A1, PLSCR5, WFDC2, HDIP1, RHOBTB3, OXR1, ESRP1, PCDH9, GPR37, SLC7A5, ERBB4, SLC25A4, KIF26B, SCAPER, SSBP2, LINC02210-CRHR1, FHOD3, RALGPS2, DAG1, LEMD1, TAC3, GAB1, FAT1, COL4A3, DOCK9, TMEM238, RBM47, TBCA, BTG3, ZSCAN18, KCTD1, FRAS1, KHDRBS2, ITIH5, SEPTIN10, WWOX, ATP1B1, IRX2, GCSH, MAML2, STAP2, GSTP1, AJUBA, TGFBI, COX4I2, BNC2, CA3, MYEF2, SLC22A5, PRKCZ, PPP2R2B, LRP1, TRIQK, ZFHX3, KCNJ2, COBLL1, ERMP1, BOC, SLC7A2, S100A16, SLC16A1, SESN3, VWA1, STS, COL3A1, LPCAT1, SLCO2A1, PCMTD1, KIAA1217, REXO2, GSTT2B, EPS8L2, UTRN, MB21D2, FAAH2, TOP6BL, PTPRF, MOSPD1, GCNT2, DST, TPD52, GRHL2, SORT1, RASEF, CERS6, FZD6, LAMC1, MYH10, SUMF1, AKAP9, EHBP1, XPC, ANKS1A, SLC27A6, C1orf21, TMEM245, LRATD2, DKK3, ZNF638, ERRFI1, RNF217, PCDH11X, L1TD1, TMEM168, ZNF704, SLC44A3, FHDC1, MTUS1, ST14, DSC2, SYT7, HSBP1L1, RASSF7, NRIP1, KANK4, MAL2, UNC5C, GKAP1, PPM1H, TDRP, DNMBP, INHA, GLB1, SFRP2, CAPN2, PEG3, FZD8, WNT3, CNN3, WEE1, VLDLR, DDB1, ELMOD1, PRRT4, LAMB1, CNKSR1, KRT8, USP25, TANC1, OCIAD2, EGFR, RHOU, SGPP1, CLDN4, BMPER, PLEKHG6, PLEKHA6, AMOTL2, SP6, LSR, GHR, MYO9A, SMS, MPP7, MTMR7, OVOL2, AIF1L, PCSK5, CAB39L, ARL4C, RDX, GALNT17, MTR, SDC4, DPY30, AUH, TNNT1, ZBTB4, PSAP, SH2D3A, TEAD1, GABRG3, ALX4, METTL24, OTUD7B, KLK6, CERS4, NFAT5, SMAD6, DLX2, ALPK2, MGME1, LRP5, TRPM3, FOXO3, SEMA3D, PAK6, PAWR, TRMT9B, PRKCH, PDE10A, GPR87, SUPT3H, FBN3, TNC, L3MBTL4, SAMD4A, HMGN3, CADPS2, CXADR, GABRP, LYPD6, CD9, COL2A1, SUCO, ZNRF3, ORC4, CAV1, PGCKA1, PPDPF, FSIP2, MAN1A1, DLG3, SH3GLB2, ACVR2A, EPB41L4A, CTHRC1, PEG10, WDFY3, CNBD1, EZR, RAB11FIP4, MCOLN3, CCDC148, EYA1, PDLIM2, PLEKHA5, NBDY, UGP2, PRDM5, FUT9, TM7SF2, EPCAM, IER5L, SLC22A23, POGLUT3, PHGDH, SDK1, CDH10, TRIM71, MACROD2, OSBPL9, ADGRA3, C5, USP43, MAGI1, PLS3, GALNT13, LIMCH1, CCSER1, TINAGL1, OPHN1, PFN2, DNAJC6, RIMS2, BCAR1, PMEL, TEX2, NDNF, CCDC122, MACIR, CEMIP, KAZN, ADAMTS18, ADAMTSL1, POF1B, BBX, TMCO4, PJA1, PTGFRN, PRSS8, NUCKS1, CYP2S1, NAT14, YAP1, TRIM55, HEBP1, KRT7, MT-ND3, CDH20, MYO5B, SLC7A1, QPRT, OBSL1, TCF7L1, HOOK2, ISYNA1, ZNF33B, HOXB2, HOOK1, ATP8B1, BCAM, NEBL, ADK, CARHSP1, TMTC2, ERBB3, HACD2, ACVR2B, LRBA, VSTM5, NDST3, ATP1A4, DIP2C, STOM, FLRT3, HMGN1, IGF1R, PCDH15, VGLL1, NR3C2, ANXA1, PKP4, PIK3C3, MAP7, ZNF462, GATA3, KCNK1, GRIN2A, MPZL1, FSTL1, NHSL3, SEMA6A, PPP2R3A, SHANK2, DPH6, APBB2, APPL2, PRKAA2, LAMA1, WWC2, SH2D4A, RGS7, CCNG2, HID1, SNX24, MYO1D, PTN, MSX2, SCYL3, NXPH2, DLX5, LNX1, ST6GALNAC3, ADAMTS6, AUTS2, ITGB6, AMOT, HINT1, PARD3, ARHGAP28, PARD6B, AGRN, TMEM178B, IL1RAPL2, ASAP1, SHROOM3, GLDC, RAB9A, PTS, RIMKLB, MAB21L4, EFEMP1, JUP, TFAP2B, CLDN6, KCNMA1, ID1, KRT18, CIRBP, HHIP, HEBP2, SPINT1, EPHB6, RHPN2, KANTR, IGFBPL1, WNT4, DVL3, IRX1, RILPL1, HMCN1, LGR4, INPP5F, GPC3, PAXX, SHOC1, CD2AP, GAS1, PTK2, PPP1R13L, NMNAT2, GCFC2, PRSS23, EXOC6B, BAIAP2L1, ZFP42, NRXN3, LIN28A, ERC2, ANXA2, CYB5A, TMEM132B, SHISA9, APOE, PCMTD2, TMED4, ZNF711, RAD23B, FIGN, PIP5K1B, MAP3K13, RHOD, KCNC3, ARHGAP21, CREB3L2, PLD5, TNNC1, SPAG16, POLI, TSPAN13, ADAMTS19, ECHDC2, PKP2, KIAA1549, RBMS1, MAGI3, PDE4D, ST13, TSTD1, SLC6A4, ATIC, TFAP2A, SLC2A12, FBXO25, ZNF185, SLC2A8, GPR78, CNTN4, FMR1, ADAMTS17, UBASH3B, GRAMD2B, ZC3H12B, RPSA2, MARVELD2, AFDN, TJP3, BNC1, ABHD17C, SLC2A1, CYP2W1, RCN2, VTCN1, MT-ATP6, MT-CO3, CDK6, PPP1R9A, ARSJ, PLCXD3, NEDD4L, EMP2, PLXNB1, ABHD12, PRAG1, LHFPL6, TMEM106C, MAPK4, ZDHHC21, LYPD6B, BCL11A, CLDN9, PDGFC, PIK3C2A, COMT, CMYA5, TMEM125, KCNQ5, ZNF827, NR2F2, FAT3, NOL4, HS3ST5, TUSC3, TNFSF15, STRBP, PLA2R1, ZNF521, GRTP1, NUAK1, POMC, PHIP, PLAG1, THRB, CHD6, ZFYVE21, ICE1, PACSIN3, CTNND2, LTBP1, PAPPA2, BEND7, DOCK7, SEMA3A, BEX3, GPRC5A, CDC42EP3, OFD1, TLN2, MDK, CLDN3, PRR15, CTNNA1, CLIC3, KLHL29, TACSTD2, WDSUB1, NSUN7, FHIP1A, SOX4, PALS1, STARD10, ADRA1B, NPEPPS, LSM14A, TMEM61, CALD1, FER, MRPS9, COL12A1, PRRG4, FREM2, FLNB, TOM1L1, KANK1, TNNT2, MBOAT2, NXN, CNDP2, IRS1, GPC5, SMTNL2, TNS3, SH3YL1, TCAIM, EFNB2, FARP1, HABP4, SYT10, DSG2, SYNE2, CLMN, RAB25, ANXA4, FAM184A, SAMD12, RRAS2, BRWD1, SCNN1A, CDH1, RPL31, TMCC1, ARID3A, ENTPD4, SPP1, C19orf33, RPL22, MED12L, GARNL3, PODXL, ARHGEF26, LAMA3, MTUS2, GYG1, ABCG2, AP1M2, ESYT2, CHMP4C, SHTN1, COBL, MESD, GREB1L, FAM89A, AHNAK, PLEKHA7, KTN1, DDR1, FANK1, RBFOX1, KLF12, HDHD3, GTF2H5, BZW2, ORC6, ZNF208, CTTNBP2, TCIM, SECISBP2L, PDGFD, GRIK1, SUDS3, PTK7, PDZRN3, CSRNP3, ATP6V0E2, RERE, SEMA3C, WLS, PRSS12, LAMA5, WWC1, PCLO, TOM1L2, PLXNA2, BSPRY, BDNF, ANKUB1, MID1, ALDH7A1, RPL10A, DNAH14, RGL3, ARHGEF35, MYH14, DIRAS2, SCAI, NSG1, TMEM54, APP, COL4A5, NAALADL2, GNG4, CST6, MYOF, MLPH, CACNG4, MACC1, MME, ANKRD30BL, CAP2, TOX, PDE4DIP, NTRK2, RFX6, FBXO2, PIWIL4, GRAMD2A, SLC35F2, NECTIN4, GNAS, ATP9A, CDH8, VIT, WTIP, DCAF6, AP2A2, PRLR, BMPR1A, NT5DC3, PATJ, RUNX1T1, CELSR1, DOCK1, CASTOR2, PTPN21, CADM2, CADM1, HAND1, XKR4, UNC5D, HMGA2, CUL5, ZNF91, DLG2, RELN, WASF1, GALNT1, GLI3, ACSF2, MOB3B, TRIM24, DRC11, COL5A2, WDR86, NPC2, MFAP5, MARVELD3, VAV2, TFAP2C, AKTIP, COL1A2, RYK, LMAN1, HTR1E, HSPG2, TMEM117, MAGED1, CAMK2D, MXRA5, SLC35B3, SGCE, KLC3, TENM3, NKTR, NPY, ZNF69, SHPRH, IGSF3, TMEM9, NDN, NECTIN3, PLXDC2, CAPN6, STK26, RAB15, CLCN5, H2AC25, FGFR2, PKD2, GSDME, P3H2, DTWD1, GPA33, HAPLN1, SRSF11, CCN1, PTGIS, AMOTL1, FGGY, TCF7L2, PDGFRL, SLC39A10, MEIS2, EFNA1, LCMT1, MTA3, EPAS1, P2RY6, MAGEF1, DIAPH3, KCNH8, GDF6, TSGA10, DCN, VGLL3, BCKDHB, COL26A1, SLIT2, S100A10, RND3, HPN, CARMIL1, GRHL1, LIMA1, OCLN, CCDC186, SATB1, FUT8, RPIA, PRTG, CDV3, SPIN1, STPG2, ANK3, CTDSPL, NOTCH3, TRMT11, CTNNA2, ANKS1B, NTN4, ZNF620, SLC4A8, SRGAP3, BMP7, ZNF626, GARRE1, TRIM33, RALGPS1, LCORL, FOXN3, TSPAN6, LGALS3, USP9Y, SLC16A10, SACK1B, NRK, REEP3, PCDH7, CEMIP2, PCDH11Y, TMC4, ANXA3, SLC60A2, PKP3, CGN, CDIN1, DCDC2, SLC15A2, CRABP2, ADGRL2, PHLDB2, AHDC1, COL17A1, PRKCI, GAB2, DCBLD2, CDS1, SEPTIN8, ERBB2, PPFIBP1, VPS35, FAM3C, RASGRF2, ACADL, LRP2, WNT6, CDON
Column: 41592_2024_2172_MOESM3_ESM.xlsx-epithelial-genes

Paper: PMC11093744 (part 6 of 7)
